Source: Rummagene, which extracts columns of genes from supplementary tables. Genes are given as human symbols even where the study used another organism, and not in the table's order.

Genes (679): ABAT, ABHD12B, ACAT1, ACTR6, ACVR1C, ADCY2, ADGRG2, ADNP, AFG2B, AFTPH, AGGF1, AGO2, AGO4, AGPAT5, AHRR, AKAP12, AKAP5, AKAP6, AKAP7, ALDH9A1, ALS2, AMBN, ANGPTL5, ANKMY2, ANKRD36B, ANKS1B, ANOS1, ANXA1, AP1AR, APOBEC4, ARHGAP24, ARHGAP31, ARHGEF12, ARID4A, ARL4D, ARMCX5, ASCC3, ATP10D, ATP13A4, ATRN, ATRNL1, BAHD1, BARX2, BBS12, BCL11A, BCL7A, BEST3, BICRAL, BMP3, BNIP5, BOLL, BRCC3, BRD1, BRD2, BRWD1, BTG2, C1orf216, C22orf23, C3AR1, C7, CA1, CAB39L, CACNA1E, CACNG1, CADM1, CADM2, CALD1, CAMTA1, CAPN2, CASKIN1, CASP8, CATSPERE, CAVIN2, CCDC121, CCDC14, CCDC34, CCDC85A, CCER1, CCL20, CCL22, CCR5, CCR7, CCSER1, CCSER2, CD160, CD1A, CD47, CD69, CDC25A, CDK5RAP1, CEACAM7, CEACAM8, CEP57L1, CFAP184, CFAP47, CFAP97, CFH, CFTR, CHIC1, CHL1, CHUK, CILP, CLDN1, CLEC4A, CLIC2, CLIP4, CLTC, CLTRN, CMC4, CNKSR2, CNOT6, CNTFR, CNTN2, CNTN3, COG6, COL13A1, COPS4, COX15, CPEB3, CRACD, CREBL2, CREBRF, CTCF, CTSB, CTSC, CXCL5, CXCR5, CYP19A1, CYP27B1, DAG1, DAZ1, DAZ2, DAZ3, DAZ4, DCAF4L2, DCAF5, DCUN1D3, DDAH1, DDHD2, DDIT4L, DDX1, DDX17, DDX55, DENND10, DESI2, DGKB, DIAPH2, DIP2B, DIPK2A, DKK2, DLG1, DMAC2, DMRTC1, DNAJC6, DNM1L, DNMT3B, DPP10, DSC2, DSG1, DSG3, DUSP8, DYNLT3, DZIP1, ECI2, EDRF1, EFNA1, EGR3, EHD1, EIF1AX, EIF2S1, ELF2, ELL2, ELOVL4, EMCN, EPHA4, EPM2A, EPM2AIP1, ERG, ERP44, FAM133A, FAM156A, FAM156B, FAM177B, FAM3C, FANCM, FASLG, FASTKD2, FBXL22, FCGBP, FCHO2, FDX1, FEM1C, FGL2, FHDC1, FHIP1A, FKBP5, FMO2, FMR1, FNIP2, FOXO3, FOXP1, FOXP2, FREM2, FUBP1, FUBP3, FYB1, FZD6, G2E3, GABRB2, GALNT12, GANC, GARRE1, GBP1, GCC2, GCLM, GCNT2, GDF5, GID4, GIMAP5, GLDN, GLUL, GNG12, GNG2, GP5, GPAM, GPD1L, GPR34, GPRASP2, GRAMD2B, GRHL2, GRIA4, GRM1, GTPBP1, H2BC12, H2BC18, HAX1, HBP1, HECW1, HGSNAT, HMGCLL1, HMGCR, HMGCS2, HNMT, HOMER1, HOXB13, HPGD, HPS5, HTR1F, ICE2, IGF2BP1, IGHMBP2, IL12A, IL1B, IL9, INTS3, INTS6, IPO11, ITGA2, ITGAM, ITGB3, ITGB8, ITPR2, ITPRID2, JADE3, JAG1, JMJD6, JPH1, KANSL3, KBTBD4, KBTBD6, KBTBD7, KCNK2, KCNMB2, KCNT2, KDM1B, KDM4C, KDM5B, KHDC1, KHDC1L, KIAA0825, KIAA1549, KIF6, KL, KLF3, KLF9, KLHDC10, KLHL14, KLHL24, KLHL42, KRIT1, LAMA4, LAT2, LAX1, LCLAT1, LCOR, LCORL, LDAH, LEMD3, LEPR, LETM1, LGR6, LIMA1, LITAF, LMBR1, LMO3, LPA, LRAT, LRP6, LRRC2, LRRC3B, LRRC55, LSM3, LTN1, LTV1, LUM, LYRM7, LYST, LYZL1, LYZL2, LZTFL1, MAGEH1, MAGI2, MALT1, MAN1A2, MAOA, MAP10, MAP3K1, MAP3K8, MAPK1, MAPK10, MARS2, MATR3, MBLAC2, MBP, MCMDC2, MCU, MED12L, MED13, MED21, MED28, MEF2C, MEIS1, METTL3, MFAP3L, MICALL1, MICU3, MIPOL1, MKRN1, MKX, MOB4, MON2, MOXD1, MRAP2, MRPL30, MRPL49, MRPS25, MS4A6A, MSL3, MSTN, MTCP1, MTHFSD, MTMR6, MTRF1, MYH11, MYO5B, N4BP2L1, NAA16, NAA30, NAP1L5, NBEA, NCAPG, NDFIP2, NECAB1, NEGR1, NETO2, NFIB, NHS, NIPAL2, NKIRAS1, NLRC5, NOVA1, NPAP1, NPL, NPTN, NRIP1, NSD3, NT5E, NTF3, NTRK2, NUP42, OLFM3, OSBPL10, OSBPL3, OSER1, P2RY13, P3H2, PALM2AKAP2, PAN3, PANK3, PATE2, PCBP2, PCDH10, PCGF5, PDAP1, PDCD4, PDE3A, PDGFD, PDIK1L, PDLIM5, PELI1, PELI2, PER2, PERP, PFKM, PHF14, PHF20L1, PHF6, PHLDB1, PID1, PIF1, PIGX, PIH1D2, PIK3R4, PIWIL4, PLAG1, PLCB1, PLEKHA2, PLEKHG7, PLN, PLP1, PLPP6, PM20D2, POM121, POM121C, POT1, POU4F1, PPAT, PPP1CB, PPP1R3B, PPP1R3D, PPP4R4, PREPL, PRKAA1, PRKAB2, PRKG1, PROSER1, PRRC1, PRTFDC1, PRXL2A, PSG4, PSG7, PSG8, PTCHD1, PTGER3, PTPDC1, PTPN20, PYROXD1, RAB1A, RAB27B, RAB6A, RAB6C, RAD21, RAD51AP1, RAD51B, RAD51D, RAPGEF5, RAPGEF6, RASGRP1, RAVER2, RBFOX2, RBM22, RBMS1, RBMS3, RCAN2, RCCD1, RECK, REDIC1, REEP1, REEP5, RESF1, RET, RFFL, RGS1, RHOB, RIOK1, RIOK2, RNASEL, RNF103, RNF182, RNF185, RNF6, RPA2, RSAD2, RSRC2, RTKN2, RTL8B, RYBP, S100A10, SACM1L, SAMD9, SASH1, SC5D, SCAF11, SCD5, SCML2, SCN8A, SCN9A, SCRN1, SEC22A, SEC63, SERF1A, SERF1B, SERPINB5, SERTAD2, SETBP1, SGK3, SHISAL2B, SIKE1, SIRAL1, SIRT5, SKA2, SLC12A6, SLC16A10, SLC22A15, SLC2A13, SLC2A4RG, SLC31A1, SLC35F5, SLC35F6, SLC5A7, SLC8A3, SLCO4C1, SLMAP, SMAD7, SMAP2, SMARCD1, SMC1B, SMCO3, SMIM14, SMIM8, SMURF2, SNCAIP, SNRPB2, SNTB1, SNX19, SOCS5, SOCS6, SOS2, SOWAHC, SOX2, SOX5, SPAG11B, SPDYA, SPEF2, SPICE1, SPON1, SPRY1, SPRY2, SPTSSB, SREK1IP1, SRI, SRSF3, ST3GAL6, ST6GAL1, ST6GALNAC1, ST8SIA4, STAG2, STK36, STPG4, STXBP5, STYK1, SUZ12, SYT14, TAB3, TAF8, TAGAP, TAT, TBC1D2, TBC1D4, TBL1XR1, TESK2, TEX12, TGM4, THSD7A, TIMP3, TLK2, TLR4, TMEM163, TMEM179, TMEM254, TMEM260, TMEM68, TMLHE, TNFRSF10D, TOP2A, TOR1AIP2, TPK1, TPRG1L, TRAM1, TRAPPC2, TRAPPC8, TRIM25, TRIM9, TRMT10B, TRMT6, TRPM6, TRPM7, TRUB1, TSHZ1, TTF2, TYW3, UBE2D1, UBE2NL, UBR3, UGT2B17, UGT3A1, UNC80, UQCRB, UQCRQ, USO1, VDAC1, VIM, VPS52, VRK3, VWA8, WDR33, WNK3, WSB1, WWP1, XAGE2, XCL1, XK, XKR6, YAP1, YOD1, ZBTB2, ZBTB21, ZBTB38, ZBTB39, ZBTB47, ZCCHC3, ZDHHC2, ZFP36L2, ZFYVE16, ZGRF1, ZNF10, ZNF100, ZNF189, ZNF200, ZNF211, ZNF217, ZNF280D, ZNF300, ZNF326, ZNF35, ZNF365, ZNF431, ZNF438, ZNF449, ZNF461, ZNF471, ZNF493, ZNF518A, ZNF527, ZNF566, ZNF576, ZNF592, ZNF621, ZNF654, ZNF678, ZNF680, ZNF704, ZNF705A, ZNF705D, ZNF708, ZNF74, ZNHIT6, ZPLD1, ZRANB1
Column: 12864_2015_1673_MOESM4_ESM.xlsx-miR-21-Gene_Symbol

Genes (972): AADACL3, ABAT, ABCD2, ABHD6, ABI2, ACADSB, ACBD3, ACER3, ACSL5, ACSM5, ACTA1, ACTL7A, ACTN2, ACTR10, ACVR1C, ACVR2A, ACYP1, ADAM20, ADAMTS4, ADAMTS5, ADAP2, ADCY2, ADD3, ADGRG6, ADGRL3, ADH1A, ADH1B, ADRB1, AFF4, AGO4, AGPAT5, AHRR, AICDA, AIMP1, AKAP10, AKAP5, AKR7L, AMBN, AMELX, AMZ1, ANAPC16, ANKRD10, ANKRD12, ANTXR1, ANTXR2, ANXA2, AP1AR, AP1B1, ARHGAP11A, ARHGAP11B, ARHGAP20, ARHGAP29, ARHGAP5, ARHGEF28, ARID2, ARID4A, ARL2BP, ARL5B, ARL6IP5, ARMC2, ARPC3, ARPP19, ASB12, ATG3, ATP10D, ATP2B1, ATP6V0E1, ATP6V1D, ATP6V1G1, ATRNL1, AUH, AZIN1, BACE1, BAG5, BCL10, BCL2L15, BCLAF3, BCORL1, BDNF, BEST2, BHMT2, BIRC3, BLOC1S6, BOC, BORCS7, BPNT2, BRD1, BSDC1, BTBD7, BTN2A2, BTN3A1, BTNL3, C10orf67, C10orf90, C11orf71, C11orf87, C14orf119, C19orf12, C22orf39, C2orf80, C3orf18, C5orf24, C6orf120, C6orf89, C7orf25, C9orf78, CA13, CA6, CA8, CACUL1, CADM2, CALU, CAMTA1, CARD10, CARD11, CARS2, CASP6, CATSPER2, CCDC126, CCDC170, CCDC39, CCDC82, CCDC89, CCNT2, CCNYL1, CCPG1, CCR9, CCSER2, CCT2, CD109, CD33, CD36, CD47, CD58, CDC25A, CDH6, CDKL2, CDKN1B, CDO1, CDX1, CEBPB, CELF2, CEP350, CEP57L1, CEP63, CEP83, CHAF1A, CHCHD7, CHD9, CHRNA3, CHRNA6, CHRNG, CHURC1, CIAPIN1, CLCN4, CLDN1, CLDN11, CLXN, CMPK2, CNGB3, CNIH1, CNMD, CNNM1, CNOT6, CNTN3, COG6, COL21A1, COL4A4, COLGALT1, COMMD4, COX11, CPA3, CPEB4, CPLX4, CREB3L2, CREB5, CREBRF, CREG1, CRLF3, CRNKL1, CSF2RB, CSMD1, CSMD3, CSNK1G2, CSRNP2, CSRP2, CTCFL, CTHRC1, CTNND1, CTSE, CTTNBP2NL, CUX1, CYFIP2, CYP2C9, CYP2U1, CYP4F11, DAW1, DBX2, DCAF16, DCAF17, DCAF8L1, DCDC1, DCK, DCLRE1A, DCUN1D2, DDAH1, DDO, DDX3Y, DDX60L, DELE1, DENND1B, DESI2, DET1, DEUP1, DHX40, DIPK2A, DIXDC1, DMAC1, DNAAF9, DNAJB1, DNAJB7, DNAJC19, DOCK1, DOK2, DPH6, DPP10, DPY19L1, DPY19L2, DPY19L4, DRAM2, DRD1, DRP2, DSG2, DSN1, E2F3, E2F7, ECSCR, ECT2L, EDARADD, EDEM1, EEPD1, EFCC1, ELAVL2, ELF1, ELK3, ELL2, ELOVL4, ELOVL6, EML5, EMSY, ENSA, ENTHD1, ENTPD7, EPB41L4B, EPM2A, EPYC, ERICH3, ERP44, ESRP2, ETNK2, ETS1, EXOSC2, EYA4, EZH1, F13A1, F3, FAM133A, FAM135A, FAM234B, FAM3C, FAM76A, FBLN1, FBXL17, FBXO30, FCAMR, FEM1C, FGL2, FKBP5, FMNL2, FMO2, FMO5, FOS, FOXE1, FOXO3, FREM2, FRZB, FTH1, FXR1, FYRD1, FYTTD1, G2E3, G3BP2, GABARAPL1, GABRP, GADL1, GALC, GALNT1, GALNT13, GATA3, GBA2, GCFC2, GCNT1, GCSAM, GDF6, GEMIN4, GFI1, GFPT1, GLDN, GLIPR1, GOLGA3, GON7, GPD1L, GPM6B, GPR137C, GPR174, GPR65, GPRIN3, GSTCD, GYG1, HARBI1, HAS3, HBP1, HDAC2, HDX, HECW1, HEMK2, HIF1A, HK1, HMGB3, HMGCR, HMGCS1, HOOK1, HOXA3, HRNR, HS6ST2, HSD17B12, HTRA4, HYDIN, ICOSLG, IFNLR1, IFT57, IFT80, IGDCC4, IGF2, IKBKE, IL13, IL22RA2, IL23R, INPP5A, INPP5F, INS, INS-IGF2, INTS6, IPCEF1, IRF2BP2, IRF8, ITGB3BP, ITK, JCAD, KALRN, KANSL1, KAT6A, KBTBD2, KCNA1, KCNA6, KCNIP4, KCNJ1, KCNJ3, KCNK13, KCNN3, KCTD3, KCTD5, KCTD9, KDM2A, KDM3A, KDM5A, KDM5B, KIAA0825, KIAA1210, KIF14, KIF1B, KIF4A, KLHL24, KLHL28, KLHL32, KLHL4, KLHL42, KPNA1, KPNA4, KRCC1, KRT222, KRT6A, KRT6C, KRTAP1-1, KSR1, L2HGDH, L3MBTL1, LAT2, LCA5, LCOR, LCORL, LDLRAD2, LDLRAD4, LGSN, LIG4, LIN7C, LIN9, LIPG, LMX1A, LNPK, LNX2, LRAT, LRCH2, LRIF1, LRIT3, LRP12, LRRC27, LRRC49, LRRC59, LRRTM4, LTN1, LTO1, LURAP1L, LZTFL1, MAGEB3, MAGED2, MAL2, MAN2B2, MANEA, MAP3K14, MAP3K20, MAP9, MARF1, MASTL, MBD2, MCFD2, MCM8, MED12L, MEF2A, MEGF10, MEIS1, METTL9, MEX3B, MEX3C, MGP, MIER1, MITF, MMD, MMUT, MOB4, MOCS2, MORC3, MPHOSPH9, MPP7, MRC1, MRPL19, MRPL30, MRPS27, MRS2, MS4A3, MSL3, MSX2, MTMR6, MTNAP1, MTREX, MTRFR, MTURN, MYH15, MYLK, MYLK3, MYO1B, MYO1D, MYO5B, N4BP1, NAA16, NABP1, NAMPT, NAPEPLD, NAV3, NBPF3, NDFIP1, NDUFAF6, NEMP1, NEO1, NETO1, NETO2, NEUROG2, NFATC2IP, NFYA, NKTR, NKX3-1, NMT2, NOS3, NOVA1, NPHS1, NPPA, NR1D2, NR2C2, NR2F2, NR3C2, NR5A2, NRG1, NSD3, NT5E, NUDT12, NUFIP1, OAS2, OGN, OLFM3, OLFM4, OLFML3, OOEP, OPRM1, OR9Q1, OSBPL11, OSBPL3, OSTM1, OTUB2, OTUD7B, PALD1, PALM2AKAP2, PANK1, PANK2, PAQR3, PARVA, PATJ, PAXBP1, PCDH10, PCDH15, PCDH18, PCDH20, PCDH9, PCDHA1, PCDHA10, PCDHA11, PCDHA12, PCDHA2, PCDHA3, PCDHA5, PCDHA6, PCDHA7, PCDHA8, PCDHA9, PCDHAC1, PCDHAC2, PCDHB10, PCDHB9, PCGF5, PCLO, PCMTD1, PCSK5, PDCD4, PDE11A, PDE12, PDE3A, PDE7A, PDK1, PDK3, PDK4, PDLIM5, PDS5A, PEA15, PEG10, PEG3, PELI1, PELO, PER2, PERP, PF4V1, PGCKA1, PGRMC2, PHC2, PHC3, PHF14, PHF20L1, PICALM, PID1, PIGS, PIK3CA, PIWIL3, PJA1, PKIA, PLCB1, PLN, PLS1, PLXNA4, PMCH, PODXL, POLE3, POMP, PPARA, PPDPFL, PPEF1, PPHLN1, PPM1A, PPP1R17, PPP2CA, PPP2CB, PRDM15, PRKAB2, PRKAR1A, PRKCB, PRKD1, PRKDC, PRMT2, PRR15, PRRC1, PRSS35, PRTG, PSIP1, PSMA8, PSTK, PTGR3, PTN, PTPN11, PTPN2, PTPN21, PTPN22, PTPRG, PTPRJ, PUS10, PUS7, PUS7L, QKI, RAB1A, RAB30, RAB34, RAB6A, RAB6C, RABEP1, RABGAP1, RAD1, RAD21, RANBP10, RAP2A, RAPGEF2, RAPGEF6, RBAK, RBBP6, RBM47, RBMS3, RC3H1, RC3H2, RCAN1, RCHY1, RCN2, RCOR1, RECK, REDIC1, REPS2, RFK, RFPL2, RFPL3, RGL1, RGS13, RICTOR, RLIG1, RMC1, RNF103, RNF123, RNF135, RNF19A, RNF213, RPS6KB1, RRAGB, RSPH10B, RSPH10B2, RSRC2, RSRP1, RTKN2, RTN3, RUFY2, RXRA, S100B, S100PBP, S1PR1, SACM1L, SAMD12, SAMD5, SAMHD1, SAP30L, SARAF, SATB2, SCAMP1, SCN2A, SCN7A, SDE2, SEC14L5, SEC22A, SEC63, SEMA3A, SEMA6D, SENP6, SERAC1, SERINC1, SERINC3, SERPINA10, SFXN2, SGCZ, SGK3, SH3D19, SH3TC2, SHISAL2B, SHOX, SHTN1, SIM2, SLA, SLAIN2, SLAMF6, SLC10A2, SLC11A2, SLC12A6, SLC19A3, SLC1A3, SLC20A2, SLC22A10, SLC24A3, SLC25A36, SLC26A11, SLC2A12, SLC35A1, SLC35B4, SLC35F5, SLC35F6, SLC39A10, SLC4A10, SLC52A2, SLC5A7, SLC7A2, SLC9A8, SLFN11, SMAD1, SMARCA4, SMNDC1, SMTNL1, SMURF2, SNRNP27, SNRPN, SNURF, SNX1, SNX20, SNX31, SOCS5, SOCS6, SORCS1, SOX11, SP3, SP8, SPARC, SPAST, SPI1, SPIN2A, SPIN2B, SPIRE1, SPMIP4, SPTY2D1, SREK1IP1, SRSF1, SSH2, SSX2, SSX2B, SSX2IP, SSX3, SSX5, ST18, ST8SIA2, ST8SIA4, STAG2, STARD5, STAT1, STON1, STON1-GTF2A1L, STOX1, STRN3, STXBP5, STXBP5L, STYX, SUZ12, SVIL, SWSAP1, SYN3, SYNE2, SYNPO2, SYNRG, SYPL1, SYTL2, SYVN1, TADA2B, TAF5L, TAS2R7, TBC1D14, TBC1D15, TBC1D4, TBC1D8B, TBCB, TBCK, TCAIM, TCF12, TCF4, TCIM, TCOF1, TCP11L2, TDRD9, TERF1, TET2, TEX19, TFAP2B, TFEC, THSD7B, THUMPD3, TINAG, TIPARP, TLL1, TM7SF3, TM9SF3, TMEM100, TMEM202, TMEM47, TMPRSS11B, TMTC2, TNFAIP8, TOMM20, TP53INP1, TPRKB, TRAK1, TRAM1, TRIM36, TRIM44, TRMT2B, TRMT6, TRPC4AP, TRPM8, TRPS1, TRUB1, TSHZ3, TSPAN32, TSSK1B, TTC8, TTLL13, TUBGCP5, TUSC3, TXNDC12, TXNRD1, TYRP1, TYW3, UBAC2, UBQLN2, UBR3, UBXN2B, UBXN8, UFL1, UGT3A1, UNC80, UPP2, UPRT, USF3, USH2A, USP14, USP37, USP45, USP9X, VAV3, VCF1, VIPR1, VPS13A, VPS18, VPS36, VPS4B, VSIG1, VWA8, WBP1L, WDR17, WDR44, WDR64, WNK1, WNK3, WNT5A, WTAP, WWC1, XAF1, XIAP, XRN1, YEATS2, YES1, YME1L1, YOD1, YWHAE, YWHAZ, ZBTB18, ZBTB21, ZBTB38, ZBTB39, ZC3H6, ZDBF2, ZDHHC2, ZFP3, ZFP36L2, ZFP69, ZHX2, ZIC3, ZIM2, ZKSCAN1, ZKSCAN8, ZMAT4, ZMYM5, ZNF100, ZNF107, ZNF112, ZNF117, ZNF12, ZNF148, ZNF211, ZNF230, ZNF248, ZNF254, ZNF257, ZNF260, ZNF273, ZNF275, ZNF28, ZNF300, ZNF318, ZNF320, ZNF33B, ZNF396, ZNF43, ZNF431, ZNF451, ZNF468, ZNF470, ZNF492, ZNF493, ZNF502, ZNF518B, ZNF528, ZNF561, ZNF562, ZNF577, ZNF578, ZNF611, ZNF618, ZNF623, ZNF644, ZNF658, ZNF664, ZNF665, ZNF675, ZNF677, ZNF678, ZNF680, ZNF681, ZNF695, ZNF701, ZNF704, ZNF714, ZNF721, ZNF761, ZNF765, ZNF786, ZNF793, ZNF83, ZNF85, ZNF91, ZNF92, ZNF98, ZPLD1, ZSCAN18, ZSCAN25, ZSCAN31, ZSWIM2, ZW10, ZXDB
Column: 12864_2015_1673_MOESM4_ESM.xlsx-miR-155-Gene_Symbol

Genes (1725): AASDHPPT, ABCA13, ABCG5, ABHD15, ABI2, ABI3BP, ABLIM1, ABTB2, ABTB3, ACAN, ACAP2, ACER3, ACLY, ACMSD, ACSL1, ACSL3, ACSM2B, ACSS3, ACTN2, ACVR2A, ACYP1, ADAM11, ADAM2, ADAMTS18, ADAMTS19, ADAMTS5, ADAMTS6, ADAMTS8, ADAMTSL1, ADCY2, ADCY9, ADGRB3, ADGRG2, ADGRG6, ADGRL4, ADH4, ADM, AFAP1, AFF1, AFF4, AFG1L, AFTPH, AGFG1, AGGF1, AGK, AGO4, AGPAT1, AGPAT3, AHCTF1, AICDA, AKAP4, AKAP5, AKAP6, AKAP7, AKIRIN1, ALDH9A1, ALG1, ALG10, ALG13, ALG2, ALG9, ANAPC16, ANGPT1, ANGPT2, ANKEF1, ANKRD12, ANKRD20A1, ANKRD50, ANO1, ANP32A, ANTXR1, ANXA6, AP3M1, AP3M2, AP5S1, APBB1IP, API5, APOL6, APOLD1, AQP9, ARF3, ARFGEF2, ARFGEF3, ARHGAP12, ARHGAP35, ARHGAP5, ARHGEF12, ARHGEF15, ARHGEF3, ARID2, ARID5B, ARL11, ARL2BP, ARL5B, ARL6IP5, ARL6IP6, ARMC1, ARNT2, ARPC1B, ARPC4, ARSJ, ASAP3, ASB5, ASRGL1, ASXL2, ATF1, ATL1, ATM, ATMIN, ATP11C, ATP2A2, ATP2B1, ATP2B2, ATP6V0E1, ATP6V1C2, ATP8A1, ATRN, ATRNL1, ATXN1, ATXN3, ATXN7, AUTS2, AVL9, B4GALT1, B4GALT6, BAG2, BAG5, BAIAP2, BANK1, BAZ1A, BBS9, BCAT1, BCL11A, BCL2, BCL2L11, BCL6, BCLAF1, BEND3, BEX2, BEX4, BIVM, BLOC1S2, BLOC1S6, BMP3, BMPER, BOD1, BOD1L1, BOLL, BPTF, BRD1, BRWD1, BSPRY, BTBD10, C10orf67, C10orf88, C11orf87, C12orf56, C12orf76, C17orf100, C18orf54, C19orf12, C19orf25, C1GALT1, C1RL, C1orf50, C1orf52, C22orf39, C2CD2, C2CD5, C3orf62, C6orf62, C6orf89, C7orf57, C9orf72, CA13, CA3, CA5B, CA8, CACNA2D2, CACNB2, CACYBP, CALB1, CALCR, CALCRL, CALD1, CALM1, CALM2, CALM3, CALU, CAMK2D, CAMK2G, CAMSAP1, CAND1, CAPRIN2, CAPZA1, CARD11, CARD8, CARF, CASK, CASP1, CBX7, CCDC125, CCDC126, CCDC14, CCDC170, CCDC184, CCDC186, CCDC25, CCDC34, CCDC42, CCDC6, CCDC60, CCDC7, CCDC85A, CCDC88A, CCDC88C, CCDC92, CCER1, CCL13, CCL22, CCN2, CCNB1, CCNI2, CCNJ, CCNK, CCP110, CCSAP, CCSER1, CCSER2, CCT8L2, CD163, CD1E, CD2AP, CD302, CD4, CD69, CDC14A, CDC14B, CDC20B, CDC42BPA, CDC50A, CDCA4, CDH13, CDKL2, CDKN1B, CDKN2AIP, CDKN3, CDX2, CDYL, CEBPA, CEBPG, CECR2, CEMIP, CEP120, CEP135, CEP15, CEP350, CEP72, CEP83, CETN3, CGGBP1, CH25H, CHD1, CHD2, CHD9, CHERP, CHIC1, CHKA, CHL1, CHM, CHMP1B, CHRM2, CHRNA9, CHURC1, CIAO1, CISH, CIT, CLCC1, CLCN4, CLDN10, CLDN20, CLEC12A, CLEC12B, CLEC3A, CLIP1, CLTRN, CMC4, CMPK2, CMTM6, CMTR2, CNKSR3, CNNM2, CNOT11, CNOT2, CNOT4, CNOT6, CNOT6L, CNTNAP2, CNTNAP3, CNTNAP3B, CNTNAP4, COASY, COG6, COIL, COQ10B, COQ2, CORO1C, COX11, COX15, COXFA4L3, CPEB1, CPEB2, CPEB4, CPNE4, CPOX, CPPED1, CRADD, CREB1, CREB3L2, CREBL2, CREBRF, CREG2, CRISPLD1, CRKL, CRLF3, CRNKL1, CSKMT, CSNK1G1, CSTF3, CTAGE1, CTDSP2, CTNND1, CTTNBP2NL, CUL5, CXCL1, CXCL12, CXCL2, CXCL5, CYB561D1, CYLD, CYP11B1, CYP19A1, CYP26B1, CYP2C8, DAAM1, DCAF12L1, DCAF16, DCAF17, DCAF4, DCAF4L2, DCC, DCLK1, DCLK3, DCLRE1C, DCN, DCUN1D1, DDO, DDX21, DDX3X, DDX3Y, DDX52, DDX55, DDX60L, DENND1B, DENND4C, DENND5B, DESI2, DEUP1, DGCR2, DGKB, DGKH, DGKI, DHX29, DIDO1, DIP2B, DIPK2A, DIRAS3, DIXDC1, DLC1, DLGAP2, DLK2, DMGDH, DMRTC1, DMXL2, DNAH8, DNAJA3, DNAJB1, DNAJC13, DNAJC7, DNM3, DOCK4, DOCK7, DORIP1, DPH6, DPP10, DPY19L1, DPY19L2, DPYD, DR1, DSC2, DST, DTD2, DYNC1LI2, DYNC2H1, DZANK1, E2F7, EAF1, EBF3, ECT2L, EDAR, EEF1AKMT3, EEF1E1, EEIG1, EFCAB14, EFHC1, EGR3, EID1, EIF1AY, EIF4A2, ELAC1, ELAVL2, EMB, EMC1, EMSY, EN1, ENDOD1, ENOX2, ENSA, EOLA1, EOLA2, EPB41L3, EPB41L4B, EPC2, EPHA3, EPHA4, EPHA7, EPN2, EPS15, ERAP1, ERC2, ERMAP, ERMN, ERO1A, ESCO2, ETFBKMT, ETS1, ETV3L, ETV6, EVI5, EXD1, EXOSC2, F11, F2R, F5, FAM120AOS, FAM135A, FAM13B, FAM169A, FAM221B, FAM234B, FAM3C, FAM47B, FANCM, FAT3, FBXL17, FBXO32, FBXO34, FCAMR, FCRL5, FDFT1, FDX1, FERMT1, FGD4, FHDC1, FHIP1A, FIGNL2, FKBP1A, FLACC1, FLRT2, FLT1, FMNL2, FMO5, FMR1, FNBP4, FNDC3A, FNDC3B, FNIP1, FOS, FOXP1, FOXP2, FPGT, FPR3, FRA10AC1, FRG2, FRMD7, FRMD8, FRYL, FSD1L, FSTL1, FUT4, FYRD1, G2E3, G3BP2, GAB2, GABRG1, GAD2, GADL1, GALNT16, GALNT2, GALNT3, GALNT4, GAN, GAPVD1, GARIN6, GAS1, GATA6, GCC2, GCNT2, GDA, GDI1, GEN1, GFM1, GGPS1, GHITM, GID4, GIT2, GK, GK3, GLDN, GLI2, GLRX, GLS, GLYATL1, GNAO1, GNB4, GNG2, GNS, GOLGA6L10, GOLGA6L9, GOLGA7, GOLGA8A, GOLGA8B, GON7, GOPC, GOT1, GP5, GPAM, GPATCH11, GPBP1, GPCPD1, GPD1L, GPR135, GPR137C, GPR155, GPR171, GPR174, GPR22, GPR6, GPR88, GPRIN3, GRB10, GREB1, GREM1, GRIA2, GRID1, GRK2, GRM1, GRM7, GSE1, GSKIP, GSTCD, GTF2E1, GTF2H1, GTF2H2C, GTF2H2C_2, GTPBP10, GTPBP3, GTSE1, GUCA1B, GYS2, H2AZ2, HAND2, HAO1, HAUS5, HCN1, HEATR3, HEY1, HEY2, HIGD2A, HILPDA, HINT3, HLA-B, HLA-C, HLF, HMBS, HMGA2, HMGB2, HMGN2, HMGXB4, HNF1B, HOOK1, HOXA11, HOXA3, HOXB4, HOXC11, HOXD1, HPS4, HRH1, HS6ST1, HS6ST3, HSD11B1, HSPA5, HTR7, HTT, ICE2, IDH1, IDO2, IFNA17, IFNG, IFT22, IFT57, IFT74, IFT80, IFT81, IGDCC3, IGF2, IL10RA, IL15, IL2, IL22RA2, IL25, IL33, IMPA1, IMPG1, IMPG2, INCENP, INPP4A, INPP4B, INPP5A, INS, INS-IGF2, INSIG1, INSR, IPO5, IPO8, IPPK, IQSEC2, IRF5, IRF8, IRS1, ISX, ITGA2, ITGA3, ITGB8, ITPR2, ITSN1, JAZF1, JMJD6, JMY, KALRN, KANK1, KAT2B, KBTBD6, KBTBD7, KCNA1, KCNA6, KCNB1, KCNE2, KCNG3, KCNH8, KCNJ2, KCNK5, KCNMA1, KCNMB2, KCNN1, KCNQ5, KCTD10, KCTD2, KCTD3, KDELR2, KDELR3, KDM5A, KHDC1, KHDC1L, KIAA0232, KIAA0408, KIAA0753, KIAA0825, KIAA1217, KIAA1549L, KIF1B, KIF2C, KIF5C, KIR2DL1, KIR2DL2, KITLG, KL, KLF3, KLF9, KLHL14, KLHL2, KLHL3, KLHL31, KLHL4, KLHL42, KLK13, KLK7, KLRF1, KMT2C, KMT2E, KPNA1, KPNA4, KPNB1, KRABD4, KRIT1, KRTAP1-1, KRTAP4-5, L3MBTL1, LAMC1, LANCL2, LAS1L, LBR, LCLAT1, LCORL, LCTL, LDAH, LEFTY2, LEKR1, LEMD3, LHFPL3, LIF, LIG4, LIMCH1, LIMS1, LIN28A, LIN7C, LMO1, LMO3, LMTK2, LNPK, LNX2, LONRF1, LRAT, LRATD1, LRP12, LRP2BP, LRP8, LRRC32, LRRC55, LRRC8D, LRRN1, LTAP1, LTBP2, LTN1, LTV1, LYZL1, LYZL2, MAB21L3, MAB21L4, MADD, MAGEB2, MAGEB3, MAGI1, MAGI3, MAGOHB, MALT1, MAMDC2, MAOA, MAP10, MAP1A, MAP1B, MAP2K1, MAP2K4, MAP3K15, MAP3K20, MAP3K3, MAP3K8, MAP3K9, MAP6, MAPK1, MAPK1IP1L, MARCKS, MARK1, MATN3, MB21D2, MBD4, MBLAC2, MBOAT1, MBP, MC2R, MCC, MCM6, MDM4, ME2, MEAF6, MEAK7, MED20, MED26, MEF2A, MEGF10, MEGF9, MEPE, MERTK, MET, METAP1, METTL15, MEX3B, MEX3C, MFAP3L, MFSD1, MFSD11, MFSD6, MGA, MICU3, MIDEAS, MIER1, MINAR1, MINK1, MITF, MKRN1, MLF1, MME, MMP14, MMP8, MMUT, MNX1, MOB4, MON2, MORC3, MORN4, MOSPD1, MPP7, MPPED2, MRPS23, MRPS25, MRPS27, MRPS35, MS4A1, MS4A6A, MSANTD3, MSANTD4, MSI1, MSI2, MSL2, MSTN, MTARC2, MTCL1, MTCL3, MTCP1, MTF1, MTF2, MTFR1L, MTMR1, MTMR10, MTMR6, MTURN, MTUS1, MTX2, MUC7, MUL1, MYCBP2, MYH15, MYLK3, MYO15A, MYO1E, MYO5B, NAA25, NAA30, NAAA, NAB1, NANP, NAP1L1, NBEA, NBN, NCALD, NCAPG, NCAPH, NCBP2, NCOA7, NDFIP2, NDRG3, NEFH, NEGR1, NEK7, NELFA, NEMP1, NEO1, NET1, NEXMIF, NF1, NFATC2IP, NFATC4, NFIB, NFYB, NHLRC1, NHLRC3, NINL, NKRF, NKTR, NLE1, NLN, NLRP8, NME8, NMT2, NOL8, NOL9, NOS1, NOTCH4, NOVA1, NPAP1, NPAT, NPR3, NPTN, NR1D2, NR2C2, NR3C1, NRAS, NREP, NRF1, NRG1, NRP1, NRXN1, NSG1, NSMAF, NTAQ1, NUDT12, NUDT21, NUDT4, NUDT4B, NUFIP1, NUP50, NUP98, NUS1, OAS2, OGFRL1, OGN, OOSP2, OPN5, OR51E2, OSBP2, OSBPL11, OSBPL1A, OSBPL2, OSBPL3, OSBPL8, OSTM1, OTUD4, OXGR1, P4HA2, PACS2, PAK4, PAN3, PANK1, PANK2, PAPOLG, PARD6G, PARM1, PATJ, PAX5, PAX9, PAXBP1, PBLD, PBX3, PCDH11X, PCDH11Y, PCDH15, PCDH7, PCDHA1, PCDHA10, PCDHA11, PCDHA12, PCDHA2, PCDHA3, PCDHA5, PCDHA6, PCDHA7, PCDHA8, PCDHA9, PCDHAC1, PCDHAC2, PCDHB3, PCDHB6, PCDHB7, PCGF2, PCGF6, PCID2, PCNP, PCNX4, PCSK1, PCYOX1, PDAP1, PDCD6IP, PDE11A, PDE3B, PDE4DIP, PDE5A, PDE7A, PDHX, PDIK1L, PDK1, PDK4, PDPK1, PDXDC1, PDZRN3, PEBP1, PEG3, PER2, PF4V1, PFAS, PGAM4, PGM2L1, PGPEP1L, PGRMC2, PHACTR4, PHAF1, PHC3, PHF20L1, PHF3, PHKA1, PHLDB2, PHLPP2, PIAS3, PICALM, PIGK, PIK3R3, PIN4, PIP4K2B, PITPNB, PLA2G4C, PLAC8, PLAG1, PLAU, PLBD2, PLCG1, PLCL2, PLCXD2, PLCXD3, PLD1, PLEKHA3, PLEKHA8, PLEKHJ1, PLPPR4, PLS1, PLS3, PLSCR5, PMAIP1, PNMA1, PNMA2, PNRC1, POLQ, POLR2K, POLR3G, POLR3K, POM121, POM121C, POMC, POTEA, PPARA, PPCS, PPM1B, PPP1CB, PPP1R17, PPP1R3B, PPP1R3D, PPP2R5C, PPP2R5E, PPP4R4, PPP6C, PRAMEF11, PRAMEF15, PRAMEF4, PRAMEF5, PRAMEF9, PRDM1, PRDM4, PRELID2, PRH1, PRH2, PRIMA1, PRKACB, PRKAG2, PRKCD, PRKD1, PRKG1, PRLR, PRMT2, PRMT8, PROM2, PROSER1, PROX1, PRPH2, PRR20A, PRR20B, PRR20C, PRR20D, PRR20E, PRR27, PRRC1, PRTG, PRUNE2, PSAP, PSG11, PSG3, PSG5, PSG9, PSMD1, PSPC1, PTBP3, PTGER3, PTGR2, PTGR3, PTGS2, PTPDC1, PTPN22, PTPRB, PTPRE, PTPRT, PUM1, PURG, PVR, PWP2, PXDN, PXMP2, PXT1, QDPR, QKI, QSER1, QSOX2, RAB33B, RAB38, RAB8B, RABEP1, RABL3, RAD21, RAD23B, RAI1, RAI14, RALA, RALGAPB, RANBP17, RAP1GAP2, RAP2A, RAPGEF2, RAPGEF5, RAPGEF6, RASA4, RASSF1, RASSF2, RB1, RBBP7, RBIS, RBM22, RBM25, RBM26, RBM47, RBMS1, RBSN, RCN1, RCN2, RCOR1, RECK, RECQL, REEP1, REEP5, REPS2, RERE, RESF1, RFC3, RFK, RGPD1, RGPD2, RGPD3, RGPD4, RGPD5, RGPD6, RGPD8, RGS13, RGS16, RGS18, RGS2, RIC3, RICTOR, RIGI, RIMKLB, RIMS1, RIN2, RIOX2, RLIG1, RMI2, RNASE9, RNF103, RNF11, RNF115, RNF125, RNF128, RNF13, RNF14, RNF141, RNF145, RNF169, RNF182, RNF19A, RNF34, RNF43, RNF6, RORA, RORB, RPAP2, RPE65, RPL15, RPRD1B, RPS29, RPS6KB1, RPS6KC1, RPUSD4, RSAD2, RSBN1, RTKN2, RUFY2, RUFY3, RUNX1T1, RYR3, S100PBP, S100Z, S1PR1, SACM1L, SACS, SALL2, SAMD12, SAMD8, SAMD9L, SAMHD1, SAMTOR, SC5D, SCG5, SCHIP1, SCML1, SCML2, SCN4A, SCN9A, SDC2, SEC16B, SEC23IP, SEC24C, SEC62, SEL1L, SELE, SEMA3B, SEMA3C, SEMA4C, SEMA4G, SENP1, SENP2, SERPINB9, SERPINE1, SERTAD2, SERTM1, SFR1, SFRP4, SFT2D2, SFTPA1, SGCD, SGK3, SH2B3, SH2D1B, SH2D4A, SH3RF3, SHISAL1, SHOC2, SHOX, SIAE, SIGLEC1, SIK3, SIPA1L2, SIRT5, SKP1, SLA, SLAIN2, SLAMF7, SLC11A1, SLC12A5, SLC19A2, SLC22A15, SLC24A1, SLC24A3, SLC25A27, SLC25A32, SLC25A36, SLC25A4, SLC26A9, SLC2A13, SLC2A3, SLC35B4, SLC35E1, SLC35G2, SLC35G4, SLC35G5, SLC35G6, SLC35H1, SLC37A3, SLC39A10, SLC39A8, SLC43A1, SLC4A10, SLC4A4, SLC4A8, SLC5A8, SLC7A11, SLC7A6, SLC7A6OS, SLC9D1, SLCO1A2, SLFN11, SLITRK1, SLITRK2, SLK, SLMAP, SLX4, SMAD3, SMAD7, SMAD9, SMAP1, SMC2, SMC6, SMCHD1, SMCO1, SMCO3, SMCO4, SMG6, SMIM15, SMIM7, SMYD1, SNAP25, SNN, SNRNP48, SNX4, SNX9, SORBS2, SORCS1, SOWAHA, SOX5, SP7, SPAG1, SPATA2, SPDYA, SPECC1L, SPINK13, SPIRE1, SPOCK3, SPP1, SPRY4, SPSB1, SPTBN1, SPTLC3, SRFBP1, SRI, SRPK2, SRSF1, SS18L1, SS18L2, SSBP2, SSH2, SSX2IP, ST6GALNAC3, ST6GALNAC5, ST8SIA4, STAG1, STARD4, STAU1, STBD1, STC2, STEAP4, STK10, STMN2, STX11, STX12, STX7, STXBP5, STXBP5L, SUGP2, SUMO3, SUSD5, SV2A, SVIP, SYNCRIP, SYNE1, SYNPO2, SYNPR, SYPL1, SYT15, SYT16, SYT4, SYTL2, SYTL4, SZT2, TAB3, TADA1, TADA2B, TAF1D, TAF5L, TAF9, TANC2, TANGO2, TAP2, TARDBP, TAS2R20, TBC1D1, TBC1D14, TBC1D22B, TBC1D2B, TBC1D4, TBC1D9, TBCK, TBL1XR1, TBPL1, TCAIM, TCTN3, TECRL, TENT5C, TENT5D, TET2, TFEC, TFPI, TFRC, TGFBRAP1, THAP3, THEMIS, THSD7B, THUMPD1, THUMPD3, TIFA, TIMELESS, TIMM17A, TIMP3, TLCD4, TLK2, TLL1, TLR4, TM9SF3, TM9SF4, TMA16, TMEFF1, TMEM123, TMEM131, TMEM132B, TMEM135, TMEM14A, TMEM161B, TMEM165, TMEM168, TMEM181, TMEM196, TMEM207, TMEM217, TMEM252, TMEM267, TMEM268, TMEM40, TMEM45A, TMEM47, TMEM64, TMEM71, TMEM86A, TMEM87A, TMEM94, TMEM9B, TMF1, TMLHE, TMPRSS11D, TMSB4Y, TMTC1, TMTC3, TMX3, TNF, TNFAIP1, TNFAIP6, TNFSF15, TNFSF4, TNNI3K, TNS1, TNS3, TOGARAM1, TOM1L1, TOMM20, TOPBP1, TOR1A, TOR1AIP2, TPD52L3, TPP1, TPRX1, TPST2, TRAK1, TRAK2, TRAPPC6B, TRARG1, TRAT1, TRDMT1, TRIM44, TRIM71, TRIM9, TRPM3, TRPM7, TRRAP, TSC22D2, TSEN34, TSHR, TSPYL4, TTC39A, TTLL2, TTLL3, TUBAL3, TULP4, TUSC3, TXK, TXLNG, TXNDC12, TYW5, UBA6, UBAC2, UBE2A, UBE2D1, UBE2J1, UBE2W, UBE3C, UBL4A, UGDH, UNC45B, UNC5D, UNC80, UPB1, URI1, USH2A, USO1, USP15, USP37, USP6NL, USP9X, USP9Y, USPL1, UTP23, UVRAG, UVSSA, VANGL1, VAT1L, VAX1, VCAN, VCX, VCX2, VCX3A, VCX3B, VCY, VCY1B, VNN2, VPS13A, VPS13B, VPS36, VPS50, WASF1, WASHC5, WASL, WDFY3, WDR33, WDR36, WDR37, WDR7, WNK1, WSB1, WSCD1, WTAP, WWC3, XG, XKR3, XKR9, XPO7, XRN1, XRRA1, YIPF4, YLPM1, YPEL1, YPEL2, YTHDC1, YTHDF2, YTHDF3, YWHAB, YWHAG, YWHAZ, YY1, ZBTB2, ZBTB21, ZBTB33, ZBTB34, ZBTB35, ZBTB4, ZBTB43, ZC3H12C, ZC3H6, ZC3HAV1, ZCCHC14, ZCCHC3, ZCWPW2, ZDHHC17, ZDHHC3, ZDHHC7, ZEB1, ZFHX3, ZFHX4, ZFP14, ZFP2, ZFP28, ZFP30, ZFP36L2, ZFP62, ZFP82, ZFX, ZFYVE16, ZFYVE26, ZFYVE27, ZFYVE28, ZIC2, ZIC3, ZIM2, ZKSCAN1, ZKSCAN8, ZMYM1, ZNF100, ZNF117, ZNF121, ZNF124, ZNF136, ZNF14, ZNF140, ZNF148, ZNF154, ZNF175, ZNF181, ZNF200, ZNF207, ZNF212, ZNF217, ZNF229, ZNF253, ZNF257, ZNF266, ZNF274, ZNF28, ZNF280B, ZNF280D, ZNF283, ZNF286A, ZNF302, ZNF326, ZNF329, ZNF345, ZNF382, ZNF396, ZNF398, ZNF418, ZNF419, ZNF420, ZNF436, ZNF439, ZNF44, ZNF440, ZNF441, ZNF443, ZNF449, ZNF454, ZNF468, ZNF470, ZNF479, ZNF492, ZNF506, ZNF514, ZNF527, ZNF528, ZNF530, ZNF536, ZNF540, ZNF544, ZNF547, ZNF549, ZNF557, ZNF558, ZNF559, ZNF562, ZNF563, ZNF564, ZNF566, ZNF569, ZNF571, ZNF575, ZNF582, ZNF586, ZNF592, ZNF594, ZNF610, ZNF615, ZNF649, ZNF654, ZNF655, ZNF664, ZNF667, ZNF674, ZNF677, ZNF697, ZNF699, ZNF700, ZNF701, ZNF704, ZNF714, ZNF74, ZNF75D, ZNF765, ZNF776, ZNF792, ZNF799, ZNF800, ZNF823, ZNF83, ZNF98, ZRANB1, ZSWIM1, ZSWIM2, ZXDB, ZZZ3
Column: 12864_2015_1673_MOESM4_ESM.xlsx-miR-181b-Gene_Symbol

Genes (42): ADCY2, AGO4, AKAP5, ATRNL1, BRD1, CCSER2, CNOT6, COG6, CREBRF, DESI2, DIPK2A, DPP10, FAM3C, G2E3, GLDN, GPD1L, KIAA0825, KLHL42, LCORL, LRAT, LTN1, MOB4, MTMR6, NOVA1, OSBPL3, PER2, PHF20L1, PRRC1, RAD21, RAPGEF6, RECK, RTKN2, SACM1L, SGK3, ST8SIA4, STXBP5, TBC1D4, UNC80, ZBTB21, ZFP36L2, ZNF100, ZNF704
Column: 12864_2015_1673_MOESM5_ESM.xlsx-Foglio1-Unnamed_1

Genes (40): ANKFY1, ATRNL1, BRD1, BTBD3, CHD7, COL4A1, CTDSPL, FAM3C, FBXO11, FGF7, GLCCI1, GPD1L, LAMP2, LCORL, LIN28B, LPP, MBTD1, NOVA1, OSBPL3, PBRM1, PHF20L1, PLEKHA1, PRP4K, RAB11FIP2, RAD21, RECK, RNF2, ROBO2, RTKN2, SACM1L, SGK3, SPOCK1, ST8SIA4, TBC1D4, TGFBR2, TNPO1, TRIM2, ZBTB41, ZFP36L2, ZNF704
Column: 12864_2015_1673_MOESM6_ESM.txt--Name

Genes (8): JAK1, JAK2, JAK3, MAPK1, MAPK3, MTOR, STAT3, TYK2
Column: 12864_2015_1673_MOESM2_ESM.xlsx-Name-Unnamed_2

Paper: PMC4483217
